Gene lists read by software from the paper's tables and supplementary files (Rummagene). Names were converted to human gene symbols, whatever the organism studied; row order is not kept.

Genes (7): AREG BAX EREG GAPDH HAS2 HK2 POU5F1
Column: ajas-19-0162.nxml--mRNA
Caption: for 30 s, and extension (72°C for 30 s). All primer sequences are presented (**Table 1**)  Primer sequences for analysis of mRNA gene expressionAREGEREGHAS2BAXBCL-2HK2CASPASE-3POU5F1RN18SGAPDH

Paper: PMC6819676
